Paper: PMC10693762
Gene lists read by software from the paper's tables and supplementary files (Rummagene). Names were converted to human gene symbols, whatever the organism studied; row order is not kept.

Column: ijgm-16-5633.nxml--Primers
Genes (5): NGF, GAPDH, PDCD1, ZAP70, PDGFRB
